Gene lists read by software from the paper's tables and supplementary files (Rummagene). Names were converted to human gene symbols, whatever the organism studied; row order is not kept.

Genes (37): AKAP1, BUD13, DHX30, DROSHA, EFTUD2, EIF3D, FAM120A, FASTKD2, GRSF1, HNRNPC, HNRNPL, HNRNPU, IGF2BP1, IGF2BP3, ILF3, KHSRP, LARP4, LSM11, MTPAP, PABPN1, PPIL4, PRPF8, PTBP1, RO60, SF3B4, SMNDC1, SND1, SSB, STAU2, U2AF1, U2AF2, UCHL5, UPF1, XPO5, XRCC6, XRN2, ZC3H11A
Column: 13059_2022_2741_MOESM8_ESM.xlsx-S6-Unnamed_1
Caption: be physiologically relevant in the development of cancer and other diseases [31] (Additional file **8**)  Additional file 8: Table S6. Survival-related RNA editing sites in cancers, data obtained from Han, L., et al., Cancer Cell, 2015

Genes (39): ACTG1, AJUBA, APOBEC3C, BPNT1, CALR, CCNYL1, CLK1, COG3, CPNE1, DHFR, DNM2, EEF2K, EFNA1, F11R, FADS1, FCF1, GGA2, HAUS2, HEATR3, INTS11, MRNIP, MRPL30, NPLOC4, NPM1, PGAM5, PIEZO1, PPIA, PSMA5, PSMB2, RBM39, RPL23A, RPL27A, SPPL2B, SSR3, TMT1A, UFD1, XIAP, ZNF529, ZNF587B
Column: 13059_2022_2741_MOESM8_ESM.xlsx-S6-Unnamed_9

Genes (150): AARS1, AATF, ABCF1, AGGF1, AKAP1, AKAP8L, APOBEC3C, AQR, BCCIP, BCLAF1, BUD13, CDC40, CPEB4, CPSF6, CSTF2, CSTF2T, DDX21, DDX24, DDX3X, DDX42, DDX51, DDX52, DDX55, DDX59, DDX6, DGCR8, DHX30, DKC1, DROSHA, EFTUD2, EIF3D, EIF3G, EIF3H, EIF4G2, EWSR1, EXOSC5, FAM120A, FASTKD2, FASTKD4, FKBP4, FMR1, FTO, FUBP3, FUS, FXR1, FXR2, G3BP1, GEMIN5, GNL3, GPKOW, GRSF1, GRWD1, GTF2F1, HLTF, HNRNPA1, HNRNPC, HNRNPK, HNRNPL, HNRNPM, HNRNPU, HNRNPUL1, IGF2BP1, IGF2BP2, IGF2BP3, ILF3, KHDRBS1, KHSRP, LARP4, LARP7, LIN28B, LSM11, MATR3, METAP2, MTPAP, NCBP2, NIP7, NIPBL, NKRF, NOL12, NOLC1, NONO, NPM1, NSUN2, PABPC4, PABPN1, PCBP1, PCBP2, PHF6, POLR2G, PPIG, PPIL4, PRPF4, PRPF8, PTBP1, PUM1, PUM2, PUS1, QKI, RBFOX2, RBM15, RBM22, RBM5, RO60, RPS11, RPS3, SAFB, SAFB2, SBDS, SDAD1, SERBP1, SF3A3, SF3B1, SF3B4, SFPQ, SLBP, SLTM, SMNDC1, SND1, SRSF1, SRSF7, SRSF9, SSB, STAU2, SUB1, SUGP2, SUPV3L1, TAF15, TARDBP, TIA1, TIAL1, TRA2A, U2AF1, U2AF2, UCHL5, UPF1, UTP18, UTP3, WDR3, WDR43, WRN, XPO5, XRCC6, XRN2, YBX3, YWHAG, ZC3H11A, ZC3H8, ZNF622, ZNF800, ZRANB2
Column: 13059_2022_2741_MOESM5_ESM.xlsx-Sheet1-Unnamed_1; 13059_2022_2741_MOESM2_ESM.xlsx-Sheet1-Table_S1_Intracellular_locations_of_RBPs; 13059_2022_2741_MOESM4_ESM.xlsx-Sheet2-Unnamed_1
Caption: between RBP-bound RNA editing profiles and the background RNA editing profiles in HepG2 or K**5**  Additional file 5: Table S4. Comparison of the overall editing levels between RBP eCLIP and RNA-seq data in K562 and HepG2

Genes (145): AARS1, AATF, AGGF1, AKAP1, AKAP8L, APOBEC3C, AQR, BCCIP, BCLAF1, BUD13, CDC40, CPEB4, CPSF6, CSTF2, CSTF2T, DDX21, DDX24, DDX3X, DDX42, DDX51, DDX52, DDX55, DDX59, DDX6, DGCR8, DHX30, DKC1, DROSHA, EFTUD2, EIF3D, EIF3G, EIF3H, EIF4G2, EWSR1, EXOSC5, FAM120A, FASTKD2, FASTKD4, FKBP4, FMR1, FTO, FUBP3, FUS, FXR1, FXR2, G3BP1, GEMIN5, GPKOW, GRSF1, GRWD1, GTF2F1, HLTF, HNRNPA1, HNRNPC, HNRNPK, HNRNPL, HNRNPM, HNRNPU, HNRNPUL1, IGF2BP1, IGF2BP2, IGF2BP3, ILF3, KHDRBS1, KHSRP, LARP4, LARP7, LIN28B, LSM11, MATR3, METAP2, MTPAP, NCBP2, NIP7, NIPBL, NKRF, NOL12, NOLC1, NONO, NPM1, NSUN2, PABPC4, PABPN1, PCBP1, PCBP2, PHF6, POLR2G, PPIG, PPIL4, PRPF4, PRPF8, PTBP1, PUM1, PUM2, PUS1, QKI, RBFOX2, RBM15, RBM22, RBM5, RO60, RPS11, RPS3, SAFB, SAFB2, SBDS, SDAD1, SERBP1, SF3B1, SF3B4, SFPQ, SLTM, SMNDC1, SND1, SRSF1, SRSF7, SRSF9, SSB, STAU2, SUB1, SUGP2, SUPV3L1, TAF15, TARDBP, TIA1, TIAL1, TRA2A, U2AF1, U2AF2, UCHL5, UPF1, UTP18, UTP3, WDR3, WDR43, WRN, XPO5, XRCC6, XRN2, YBX3, YWHAG, ZC3H11A, ZC3H8, ZNF622, ZNF800
Column: 13059_2022_2741_MOESM7_ESM.xlsx-Sheet3-Unnamed_1
Caption: in eCLIP lower than that in RNA-seq RNA sequences for each RBP (Additional file **7**)  Additional file 7: Table S5. Annotations of the statistically significant RBP-associated RNA editing sites in K562 and HepG2

Genes (1463): A1CF, AARS1, ABCA3, ABCB10, ABCC2, ABCC6, ABCF1, ABHD14B, ABHD18, ABHD5, ABL1, ABO, ABT1, ACAA1, ACACA, ACAD9, ACADVL, ACIN1, ACOX1, ACSL4, ACSM1, ACSM3, ACSS2, ACSS3, ACTB, ACTG1, ACTR3, ADAMTS14, ADK, ADNP, ADSL, AFDN, AFF1, AFG3L2, AFMID, AGFG1, AGMAT, AGO1, AGO3, AGPAT3, AHCY, AHR, AIDA, AIG1, AJUBA, AK3, AKAP12, AKR1C1, AKR1C2, ALCAM, ALDH6A1, ALG13, ANAPC16, ANAPC5, ANAPC7, ANK1, ANKRD10, ANKRD11, ANKRD17, ANKRD36C, ANKS3, ANXA7, AOPEP, AP2B1, AP3D1, AP5B1, AP5S1, API5, APOBEC3C, APOBEC3D, APOH, APOL6, APTX, ARCN1, ARF3, ARFGAP2, ARG2, ARHGAP11B, ARHGAP12, ARHGAP18, ARID1A, ARID1B, ARID3A, ARID4B, ARIH1, ARL15, ARL6IP4, ARL8B, ARPP19, ARRDC1, ARSL, ASH1L, ASH2L, ASL, ASPSCR1, ATAD2, ATAD3B, ATAD5, ATF7IP2, ATG12, ATL2, ATP13A3, ATP1B3, ATP2A2, ATP5F1A, ATP5F1B, ATP5PD, ATP6V1A, ATP6V1E1, ATR, ATRN, ATXN2, ATXN2L, AUH, AURKA, AVL9, BACH1, BAG1, BCCIP, BCL2L1, BCR, BHLHE40, BIRC6, BKGD, BLCAP, BLM, BLTP3A, BLVRB, BMP2K, BOK, BPNT1, BRAF, BRD8, BRI3BP, BROX, BRWD1, BSDC1, BSG, BTBD1, BTF3L4, BTG3, BUB1, BUB1B, BYSL, C19orf25, C1RL, C1orf159, C22orf39, C5orf34, C6orf62, C9orf78, CA5A, CAB39, CAGE1, CALM3, CALR, CALU, CAMK2D, CANX, CAP1, CAPN15, CAPZA1, CASP10, CBFA2T2, CBX3, CCAR1, CCDC137, CCDC47, CCDC66, CCDC88A, CCDC9, CCNB1, CCNB1IP1, CCNI, CCNL1, CCNT2, CCNY, CCNYL1, CCT4, CCT6A, CCT8, CD2AP, CD46, CD47, CDC27, CDC42BPA, CDC42SE1, CDC45, CDC6, CDC7, CDC73, CDCP1, CDK13, CDKAL1, CDS2, CEBPZOS, CELF1, CEMP1, CENATAC, CENPC, CENPN, CENPV, CEP20, CEP43, CEP57, CEP70, CEP89, CERS2, CERS5, CFD, CHD2, CHD4, CHD6, CHDH, CHEK1, CHKA, CHMP1B, CHP1, CIRBP, CKAP5, CLASP2, CLCC1, CLINT1, CLK1, CLN8, CLNS1A, CLPTM1L, CLPX, CLTC, CMBL, CMC1, CMC2, CMPK1, CNOT1, CNOT9, COA1, COBLL1, COG3, COG5, COL18A1, COLGALT1, COMT, COPB2, COPE, COPG2, COQ4, COX18, COX5A, COX7B, CPE, CPED1, CPNE1, CPSF6, CRCP, CRKL, CSAD, CSDE1, CSE1L, CSNK1A1, CSNK1D, CTBP2, CTC1, CTDSPL2, CTNNB1, CTSA, CTSB, CTSC, CUL3, CUX1, CWF19L1, CYBRD1, CYCS, CYP4F3, CYREN, DAP3, DAZAP1, DCAF16, DCAF6, DCAKD, DCP2, DCTN5, DDTL, DDX1, DDX17, DDX3X, DDX46, DDX55, DDX56, DEAF1, DEK, DFFA, DGCR2, DGUOK, DHFR, DHRS3, DHX15, DHX30, DIAPH1, DIDO1, DLC1, DLG1, DLST, DMTF1, DNAH14, DNAJA3, DNAJB6, DNAJC11, DNAJC22, DNAJC24, DNAJC5, DNHD1, DNM2, DNMT1, DNMT3B, DOP1A, DPY19L4, DPY30, DUSP16, DYNC2I1, DYRK1A, DYRK3, E2F2, EARS2, EBP, ECH1, ECHDC1, ECPAS, ECT2, EED, EEF1A1, EEF1AKMT2, EEF1D, EEF2K, EFNA1, EIF1, EIF2A, EIF2AK2, EIF2B1, EIF2S1, EIF2S3, EIF3A, EIF3B, EIF3J, EIF3K, EIF3L, EIF4A2, EIF4B, EIF4G3, ELOVL5, ELP2, EML4, EMP2, ENO1, ENOSF1, ENSA, ENTR1, EP300, EPB41, EPS15, ERI2, ERO1B, ESRRA, ESYT2, ETFB, EXOSC6, EXT1, EZH2, F11R, F2, F5, FADS1, FAM13B, FAM149B1, FAM169A, FAM178B, FAM193A, FAM20B, FAM222B, FAM3C, FANCA, FANCD2, FANCE, FANCL, FAR1, FBXL12, FBXL13, FBXL19, FBXO11, FBXO17, FBXO27, FBXO31, FBXO34, FBXO46, FBXW2, FCF1, FCGR2A, FDFT1, FDPS, FEM1B, FGA, FHOD1, FITM2, FKBP14, FKBP5, FLNB, FLOT1, FLVCR1, FMNL2, FN1, FNDC3B, FNIP1, FOXK2, FREM1, FRG1, FUBP1, FUBP3, G3BP1, GABRG3, GALNT5, GANAB, GAPVD1, GART, GATAD2B, GATC, GATD1, GCA, GCN1, GDI2, GFPT1, GGA1, GGA2, GGCX, GGNBP2, GINS1, GK, GLO1, GLS, GLT8D1, GLUD1, GMDS, GMPS, GNA12, GNAS, GNB1, GNB4, GNL3, GNL3L, GNPNAT1, GNPTG, GOLGA2, GOLGA3, GOLGA4, GOLGA7, GOLPH3, GON4L, GORASP2, GOT2, GP6, GPATCH4, GPBP1, GPBP1L1, GPC3, GPC6, GPI, GPN2, GPR157, GPX4, GRAP2, GREB1, GRSF1, GRWD1, GSE1, GSPT1, GSR, GTF2F1, GTF2H1, GTF2H3, GTF3A, GTF3C2, GTPBP10, GUF1, H2AC21, H2AC6, H2AZ1, H2AZ2, H2BC11, H2BC12, H2BC21, H3C3, H4C11, H4C12, HACD3, HADHA, HADHB, HAPSTR1, HAUS2, HBA2, HBP1, HDAC1, HDAC5, HDHD2, HDLBP, HEATR3, HECTD1, HECTD4, HELZ, HEPACAM, HERC2, HERPUD1, HFM1, HGD, HIGD2A, HIVEP1, HLF, HLTF, HM13, HNF4A, HNMT, HNRNPA3, HNRNPC, HNRNPD, HNRNPH3, HNRNPLL, HNRNPM, HNRNPR, HOOK3, HP1BP3, HPCAL1, HS2ST1, HSD17B12, HSD3B7, HSDL1, HSF1, HSP90AA1, HSP90B1, HSPA9, HSPD1, HTRA2, IARS1, ICE2, IFITM2, IFRD1, IGF2BP1, IGF2BP2, IGF2BP3, IL23R, ILF2, IMMP2L, IMPDH2, INIP, INPP5B, INSIG2, INTS11, IPO9, IRAK1, IRF2BP2, IST1, ITCH, ITGAV, ITGB3BP, ITIH2, IVNS1ABP, JADE1, JPT1, JPT2, JRK, KANSL1, KANSL3, KAT8, KAZN, KCNJ16, KDELR2, KDM6A, KHDC4, KHDRBS1, KHNYN, KIAA1143, KIAA1191, KIF13A, KIF18B, KIFC1, KLC1, KLC3, KLHDC2, KLHL22, KMT2C, KMT2E, KMT5A, KNTC1, KPNA2, KPNB1, KRIT1, KRT10, KXD1, LARP1, LARP4, LARS1, LDAF1, LDHA, LDLR, LEPROT, LGALS1, LGALS8, LIN7C, LINS1, LLGL2, LMBR1, LNPK, LONP1, LONP2, LPIN2, LPP, LRCH3, LRIG2, LRP11, LRPPRC, LRRC47, LRRC57, LRRC61, LRRFIP2, LSM12, LSM8, LUC7L, LUC7L3, LYAR, LYN, LYRM7, LYZ, LZIC, LZTS2, MAD2L1BP, MAGI1, MAGI3, MAGT1, MAN1B1, MAN2A1, MAP2K2, MAP4K4, MAPK1, MAPK1IP1L, MAPK6, MAPK8, MARCHF6, MARCHF7, MARCKSL1, MARK3, MAT2A, MATR3, MAVS, MAZ, MBD3, MBNL1, MCEE, MCFD2, MCL1, MCM10, MCM3AP, MCM4, MCM5, MDM2, MDM4, MDN1, MEAF6, MED13, MED13L, MED15, MED21, MEMO1, MESD, METTL15, METTL17, METTL2A, METTL2B, METTL3, METTL5, METTL6, MFN1, MGME1, MIA2, MIB2, MICALL2, MIGA1, MKLN1, MKRN1, MLH1, MLLT10, MMACHC, MOB1B, MON2, MORF4L1, MPHOSPH8, MPHOSPH9, MPP1, MPV17L, MRFAP1, MRI1, MRNIP, MRPL30, MRPL52, MRPS22, MRPS25, MRTO4, MSH6, MSL1, MSMO1, MTA1, MTCH2, MTF2, MTHFR, MTRES1, MTREX, MYB, MYL6, MYO19, MYO1D, MZT2B, N4BP2L2, NAA15, NAA20, NAA50, NAP1L1, NAP1L4, NARF, NASP, NBAS, NCAPG, NCAPG2, NCBP1, NCBP2, NCKAP1, NCLN, NCOA1, NCOA3, NCR3LG1, NDE1, NDUFB7, NDUFS1, NDUFS6, NDUFV2, NEB, NEIL1, NEIL2, NEK2, NEMP1, NEU1, NF1, NFATC2, NFATC2IP, NFATC3, NFE2L2, NFIA, NHSL1, NKD1, NLRP1, NME4, NMT1, NMU, NOCT, NOL9, NOM1, NOP14, NOP58, NOTUM, NPAT, NPLOC4, NPM1, NR1H4, NR2C2, NR2F6, NR6A1, NRDC, NRIP1, NSD1, NSD2, NSL1, NSUN4, NUCKS1, NUDC, NUP153, NUP155, NUP205, NUP210, NUP214, NUP35, NUP43, NUP58, OCIAD1, OGA, OGT, OLA1, OPA3, OR51B5, ORAI2, ORC2, ORM2, OSBPL9, P4HB, PACS1, PACSIN2, PAICS, PAK2, PAN2, PARD6B, PAWR, PCBD2, PCBP2, PCF11, PCGF3, PCID2, PCLAF, PCMT1, PCNP, PDCD10, PDCD5, PDCD6IP, PDE8A, PDF, PDHB, PDK1, PDP2, PDS5A, PDXK, PEBP1, PECR, PEX26, PFN1, PGAM5, PGK1, PGPEP1, PGS1, PHACTR4, PHAF1, PHAX, PHF12, PHF14, PHKB, PHYHIPL, PI4KA, PICALM, PIEZO1, PIK3C3, PIK3CB, PKMYT1, PKP4, PLCB1, PLCL1, PLEKHB2, PLEKHJ1, PML, PMPCB, PNISR, PNPT1, POFUT4, POLE, POLG2, POLH, POLR1E, POLR2B, POLR2D, POLR2J2, POM121, POM121C, POU2F1, PPHLN1, PPIA, PPID, PPIG, PPP1CB, PPP1R12A, PPP1R12C, PPP1R15B, PPP2CB, PPP2R5C, PPP4R1, PPP4R3A, PPP4R3B, PPP6R3, PRAG1, PRELID2, PRKAR2A, PRKCB, PRKCSH, PRORP, PROS1, PRPF3, PRPF40A, PRR11, PRRC2B, PRRC2C, PRXL2A, PSMA1, PSMA5, PSMA6, PSMB2, PSMB5, PSMB7, PSMC6, PSMD11, PSMD5, PSMD7, PSME4, PSPC1, PSPH, PTBP2, PTCHD4, PTGES3, PTP4A2, PTPN7, PTPRG, PTPRK, PTRH2, PUM1, PUM2, PVR, PWP1, QKI, QPCTL, QSOX2, R3HDM1, RAB10, RAB11FIP1, RAB18, RAB1A, RAB2B, RAB42, RAB5A, RAB7A, RABGAP1L, RABGEF1, RABGGTB, RABL6, RACK1, RAD1, RAD21, RAD54L, RAF1, RALBP1, RALGAPA1, RAN, RAP1B, RARS1, RARS2, RASSF1, RB1CC1, RBBP4, RBBP7, RBIS, RBM14, RBM14-RBM4, RBM19, RBM26, RBM33, RBM39, RBM4, RBM5, RCC1, RCOR1, RCSD1, RDH13, RELN, RERE, RETREG3, REV1, REXO1, RFC4, RFNG, RFWD3, RFX3, RHBG, RHEB, RHOA, RHOBTB3, RHOT1, RIC8A, RICTOR, RIF1, RILPL1, RINT1, RIPK1, RLF, RMC1, RNF114, RNF149, RNF168, RNF169, RNF19A, RNF213, RNF217, RNF24, RNFT2, RNPEP, RNPS1, ROBO1, ROCK2, RPAIN, RPL10A, RPL13, RPL13A, RPL15, RPL21, RPL22, RPL23, RPL23A, RPL24, RPL26, RPL27A, RPL28, RPL29, RPL32, RPL36, RPL37, RPL37A, RPL38, RPL41, RPL7L1, RPLP1, RPRD1A, RPS12, RPS13, RPS14, RPS15A, RPS19, RPS23, RPS28, RPS29, RPS3, RPS3A, RPS4X, RPS5, RPS6KA3, RPS6KC1, RPS9, RPSA, RPUSD4, RREB1, RSL1D1, RSPRY1, RSRC2, RSRP1, RTN3, RTN4, RTRAF, RUNX1, RYBP, S100PBP, SAFB, SAMSN1, SANBR, SAP30, SAR1B, SARNP, SARS1, SBDS, SCAF4, SCAF8, SCARB1, SCD, SCFD1, SDC2, SDE2, SDF4, SDHAF2, SDR39U1, SEC13, SEC22C, SEC23A, SEC61A1, SEC62, SEH1L, SELENOP, SELENOW, SEMA4B, SEMA4C, SENP6, SEPTIN2, SEPTIN6, SERF2, SERHL2, SERINC1, SERINC3, SERPINA3, SESTD1, SETD2, SF1, SF3A2, SF3B3, SFSWAP, SGO1, SH2B3, SH3GLB1, SHF, SIRAL2, SIRT1, SKA1, SLC11A2, SLC16A1, SLC19A2, SLC1A5, SLC20A1, SLC20A2, SLC25A12, SLC25A16, SLC25A3, SLC25A33, SLC25A37, SLC2A8, SLC30A5, SLC30A6, SLC31A1, SLC35A3, SLC35D4, SLC35E1, SLC35E2B, SLC35F5, SLC37A3, SLC3A2, SLC6A6, SLC7A11, SLC7A5, SLCO5A1, SLTM, SMARCA4, SMARCC1, SMARCD2, SMC4, SMCHD1, SMG5, SMPD4, SMTN, SMU1, SNAP23, SNAPC1, SND1, SNRNP27, SNRNP40, SNRNP70, SNRPD1, SNRPD3, SNX5, SOD1, SOD2, SON, SOX5, SP3, SPAG5, SPAG9, SPATS2L, SPC24, SPCS3, SPG7, SPIDR, SPN, SPPL2B, SPTLC1, SPTSSA, SQSTM1, SREBF2, SRP54, SRP9, SRPK1, SRRT, SRSF1, SRSF10, SRSF2, SRSF3, SRSF4, SRSF7, SRSF9, SS18L1, SSB, SSBP2, SSBP3, SSBP4, SSR3, SSU72, SSX1, ST3GAL2, ST6GAL1, ST7L, ST8SIA6, STAM, STARD13, STARD4, STARD7, STAT5B, STEEP1, STIL, STK4, STRBP, STRN3, STT3A, STUB1, STX2, STX5, STXBP5, SUGP2, SULT2A1, SUMF2, SUMO2, SUN2, SUOX, SUPT16H, SURF4, SYAP1, SYCP2L, SYCP3, SYMPK, SYNCRIP, TADA2A, TAF1, TAF13, TAF15, TAF1D, TAF2, TAF8, TALDO1, TANGO2, TAPBP, TASOR2, TATDN3, TBC1D23, TBC1D4, TBCE, TBL1X, TBL1XR1, TCERG1, TCF12, TCF25, TCP1, TEKTIP1, TENT2, TENT4A, TEX10, TF, TFDP2, TFPI, TFRC, TGFBR2, TGIF1, TGOLN2, THOC1, THOC2, THOC5, THUMPD2, TIA1, TIAL1, TIMM17A, TIMM29, TIMM50, TIMMDC1, TIPE1, TK1, TLE3, TMCO1, TMED10, TMED8, TMEM106A, TMEM120B, TMEM123, TMEM165, TMEM170A, TMEM181, TMEM192, TMEM245, TMEM248, TMEM41B, TMEM50B, TMEM59, TMEM91, TMEM97, TMPO, TMSB4X, TMT1A, TNFRSF10A, TNFRSF12A, TNFRSF14, TNFSF9, TNPO3, TNRC6A, TOP3A, TOP3B, TOR1A, TOR1AIP1, TOR1AIP2, TOR1B, TPD52L2, TPM4, TPMT, TPST2, TPT1, TPX2, TRA2A, TRAF2, TRAP1, TRIM24, TRIM27, TRIM33, TRIM71, TRIP6, TRIR, TRIT1, TRMT10B, TRMT2B, TRMT61B, TRNT1, TRPC4AP, TRPM4, TRPM7, TSC22D2, TSC22D4, TTC19, TTC21B, TTC3, TTC9C, TUBA1A, TUT4, TXNDC15, TXNIP, TXNL1, TXNRD1, TYW1, U2SURP, UBA2, UBA52, UBAC1, UBC, UBE2B, UBE2D2, UBE2D3, UBE2E1, UBE2K, UBE2L3, UBE3A, UBE3C, UBR5, UBTF, UBXN4, UFD1, UGCG, UGDH, UGGT1, UGP2, UNK, UQCR11, UQCRH, URI1, USF2, USP1, USP14, USP15, USP16, USP22, USP34, USP39, USP47, USP9X, UTP11, VAPA, VDAC2, VEGFA, VHL, VIRMA, VMA21, VPS13C, VPS41, VPS4A, VPS54, VRK2, VWDE, WAC, WASF2, WASHC2C, WASL, WDR26, WDR33, WDR4, WDR6, WEE1, WRN, WSB1, WWOX, XBP1, XIAP, XKR3, XPO1, XPO7, XPOT, XRCC2, XRCC5, XRN2, XTBD1, XYLB, YAP1, YARS1, YEATS2, YES1, YIPF6, YJU2B, YWHAB, YWHAQ, YWHAZ, YY1, YY1AP1, ZBTB3, ZBTB35, ZBTB40, ZC3H15, ZC3HAV1, ZCCHC7, ZFAND3, ZFPM2, ZKSCAN1, ZMYM1, ZMYM4, ZMYND8, ZNF100, ZNF117, ZNF12, ZNF121, ZNF124, ZNF160, ZNF207, ZNF292, ZNF3, ZNF316, ZNF428, ZNF493, ZNF496, ZNF500, ZNF512, ZNF518A, ZNF529, ZNF544, ZNF551, ZNF552, ZNF557, ZNF587, ZNF587B, ZNF609, ZNF621, ZNF638, ZNF639, ZNF655, ZNF675, ZNF69, ZNF700, ZNF706, ZNF721, ZNF726, ZNF74, ZNF746, ZNF785, ZNF808, ZNF83, ZNF891, ZNF91, ZNG1B, ZNRF3, ZRANB1, ZRANB2, ZSWIM1, ZYG11A, ZYG11B
Column: 13059_2022_2741_MOESM7_ESM.xlsx-Sheet3-Unnamed_9

Paper: PMC9351184
